Source: Rummagene, which extracts columns of genes from supplementary tables. Genes are given as human symbols even where the study used another organism, and not in the table's order.

Genes (425): ABCA1 ABO ABTB2 ACSM1 ACTA1 ADGRE1 ADGRL2 ADH6 AGT AK1 ALDH1A3 ALOX12 ALOX15 ALPK3 ANKRD1 ANKRD33B APOA2 AQP9 ARC ARL5B ASCL2 ASS1 ATP10A ATP2C2 ATP6V0D2 ATP6V1C2 ATP8B1 BACE2 BAIAP2L1 BARX2 BATF3 BCAM BCL2A1 BGN BHLHA15 BNIPL CALD1 CALML5 CAMSAP3 CAPN14 CAPS CASS4 CAV1 CAV2 CAVIN1 CCDC160 CCL2 CCL20 CCL22 CCL24 CCL4 CCL8 CCN1 CCN2 CD19 CD22 CD40 CD83 CDC42EP1 CDCP1 CDH1 CDH16 CDO1 CGN CGNL1 CHRDL2 CITED4 CLDN3 CLDN4 CLDN7 CLEC1A CLEC4D CPXM2 CRISP3 CRNN CRTAC1 CRYAB CSF1 CSF2 CSF3 CSRNP1 CTSV CX3CL1 CXCL11 CXCL9 CXCR5 CXCR6 CYB561 DAB2 DDIT4 DDR1 DENND5B DMXL2 DSC2 DSG2 DSP E2F2 EBI3 EDN1 EFNA1 EFNB2 EGFR EHF ELF3 ENPP3 EPB41L1 EPB41L3 EPB41L4A EPCAM EPHA2 EPS8L2 ERBB2 ERBB3 EREG ERRFI1 ESRP1 ETNPPL ETV3 EVPL F2RL1 F3 FAM13A FAM43A FBP2 FCRL1 FCRL5 FERMT2 FGFBP1 FHIP1A FHL2 FMO3 FMOD FN1 FNBP1L FOLR1 FOSL1 FRMD6 FSTL1 FXYD6 GADD45B GARIN4 GARNL3 GAS2L3 GCK GGT5 GJA1 GP2 GPR84 GPRC5A GPRC5B GPX3 GRAMD1A GRAMD2A GRB10 GRB7 GRHL1 GUCY1B1 H1-3 HDGFL3 HES1 HES4 HLA-DOB HOMER2 HPN HSPA6 ICAM1 ICAM2 ICOS IFNL3 IGFBP7 IL17A IL17F IL1A IL1B IL1RAP IL1RN IL4I1 IL6 INHBA INSL6 IPMK IRF6 IRX1 ITGA2 ITGB4 ITGB6 JAG1 JCHAIN JUP KCNK1 KCNK5 KIAA1217 KIFC3 KLHDC8B KLHL21 KRT14 KRT15 KRT17 KRT23 KRT5 KRT7 KRT78 KRT8 KRT80 KRTDAP LAD1 LAMB1 LAMC2 LBP LCN2 LGR4 LIF LMAN1L LMO7 LRATD1 LRP2 LRRC3B LTBP1 LTF LURAP1L LY6G6C LYZ MAL2 MALL MANSC4 MAP7 MARVELD2 MASP1 MCCD1 MED30 MEFV MET MME MMP13 MMP15 MMP7 MNMIP1 MPZL2 MS4A1 MUC1 MYH14 MYL7 MYO1D NCKAP1 NEBL NECTIN4 NFKB2 NFKBIA NFKBID NFKBIZ NR3C2 NR4A1 NR4A2 NR4A3 NR5A1 NRIP1 OCLN OGN OLR1 OSMR OSR1 OVOL1 P2RY11 PALLD PARD6B PARVA PATJ PAX5 PCDH1 PDGFA PDLIM1 PDLIM5 PDPN PDZK1IP1 PEBP4 PERM1 PGLYRP1 PHLDA2 PHYHIPL PKIG PKP3 PLAT PLAU PLBD1 PLEKHA4 PLVAP POSTN POU2AF1 PPBP PPFIBP1 PPL PPP1R15A PPTC7 PRICKLE1 PRKAA2 PRR7 PRRG4 PRSS22 PRSS23 PRSS8 PRXL2A PRXL2C PTGER2 PTGS1 PTGS2 PTHLH PTPN14 PTPRF PTPRK PTX3 PUS10 PYGM RAB25 RAI14 RASAL1 RASD1 RASGEF1B RCVRN REL RGMB RHOD RHOV RHPN2 RND1 RND3 RNF175 RPS6 RSPO1 RUBCNL S100A14 S100A16 S100G SACK1D SAMD12 SAMSN1 SCEL SDC4 SELENBP1 SEMA4B SERPING1 SERTM1 SESN2 SH2B2 SH2D4A SHF SHROOM3 SKIL SLC13A2 SLC22A13 SLC24A1 SLC28A3 SLC2A10 SLC34A2 SLC45A4 SLC5A1 SLC6A14 SLC7A4 SLCO4A1 SMOX SNAI1 SNAPC1 SOX13 SPINT1 SPINT2 SPTBN2 SPTLC3 ST14 ST6GALNAC6 STAP2 STBD1 STX11 STX19 TACSTD2 TAGLN TARM1 TBC1D4 TBC1D9 TBX3 TC2N TCF4 TEAD1 TFAP2A TFAP2C TFF3 TGFB2 TGM1 THBS1 THY1 TIMP3 TJP2 TMCC3 TMEM125 TMEM170B TMEM171 TMPRSS2 TNC TNF TNFAIP3 TNFRSF12A TNFSF15 TNFSF8 TP53BP2 TRAF1 TSPAN1 TTR TUFT1 USP12 USP43 USP53 USP54 VGF VGLL1 VLDLR VPREB3 VTCN1 VWA1 WFDC2 WWC1 WWTR1 XK XKR8 YES1 ZC3H12A ZC3H12C ZNF185
Column: 41598_2019_42513_MOESM2_ESM.xlsx-Table_S4-Unnamed_1
Caption: Dataset 1

Genes (8): ACTB CSN2 FABP3 GAPDH LALBA LPIN1 RPS23 RPS9
Column: 41598_2019_42513_MOESM2_ESM.xlsx-Table_S6-Unnamed_1
Caption: Dataset 1

Paper: PMC6461664
